Paper: PMC5769539
Source: Rummagene, which extracts columns of genes from supplementary tables. Genes are given as human symbols even where the study used another organism, and not in the table's order.

Column: 13293_2018_Article_165.nxml--Gene_symbol
Caption: [42], which are either functional (“Y homologs”) or non-functional (“Y pseudogenes”) [39, 43]. Table **7**  Chromosome X-linked genes with Y homologsNLGN4YTBL1YAMELYTMSB4YTXLNGYEIF1AYZFYUSP9YDDX3YUTYTSPY1KDM5DRPS4Y1TGIF2LYPCDH11YXKRYRBMYSRYHSFY1
Genes (14): ARHGEF9, ARMCX3, ARMCX6, DDX3Y, EIF1AY, HMGCS2, HSPB1, KDM5D, PCDH11Y, RPS4Y1, TLE2, USP9Y, UTY, ZFY

Column: 13293_2018_Article_165.nxml--Chr_X_gene
Genes (19): AMELX, DDX3X, EIF1AX, HSFX1, KDM5C, KDM6A, NLGN4X, PCDH11X, RBMX, RPS4X, SOX3, TBL1X, TGIF2LX, TMSB4X, TSPYL2, TXLNG, USP9X, XKRX, ZFX

Column: 13293_2018_Article_165.nxml--Chr_Y_gene
Genes (17): AMELY, DDX3Y, EIF1AY, HSFY1, KDM5D, NLGN4Y, PCDH11Y, RBMY1A1, RPS4Y1, SRY, TBL1Y, TGIF2LY, TMSB4Y, TSPY1, USP9Y, UTY, ZFY

Column: 13293_2018_165_MOESM10_ESM.xls-S7-week13sexdiff-Additional_file_10_part_2; 13293_2018_165_MOESM10_ESM.xls-S7-week13sexdiff-Unnamed_2
Caption: late chorionic villus sampling (CVS) collection times. We performed subanalysis with week 11 samples (**10**)  Table S6 and Table S7. Sexually dimorphic genes in human placenta at weeks 11 and 13. Spreadsheet of significantly different genes for gestational age subanalysis (female vs male, FDR < 0.05). Table S6: week 11. Table S7: week 13. (XLS 70 kb)
Genes (17): ARHGEF28, ARMCX3, ARMCX6, DDX3Y, EIF1AY, KDM5C, KDM5D, NLGN4Y, NUDT10, PCDH11Y, PLTP, RHBG, RPS4Y1, SERPINB7, USP9Y, UTY, ZFY
